Gene lists read by software from the paper's tables and supplementary files (Rummagene). Names were converted to human gene symbols, whatever the organism studied; row order is not kept.

Genes (124): ACADL ACAT2 ADAMTS18 ANKRD44 ANO6 ARHGEF4 ASB12 ATP5MC3 BCHE CALB1 CAP2 CDH7 CDH8 CNDP1 COLEC11 CPEB2 CPS1 CSGALNACT1 CUTA DCLK1 DECR1 DHCR24 DLK1 DMD DPYSL3 DUSP8 ECHS1 EGFL6 EGLN3 EGR1 EPCAM EPHA4 EPHX2 ERBB4 FABP7 FAH FAT4 FGL1 FGL2 FHDC1 FITM2 FN3K FREM2 G6PC2 GALNT3 GHITM GPR39 GPSM1 HADHA HADHB HOXD4 HSD3B2 IL16 INSC JAKMIP2 JCAD JPH2 KCNIP1 LAMA4 LECT2 LNPK MACROH2A2 MELTF MFAP5 MLF1 MRPL18 MTMR7 MTUS1 MYL1 MYL3 NDUFA8 NELL2 NOD1 NSDHL PBK PDGFRL PHTF2 PITX1 PLCXD1 PLIN1 PPP2R2B PRKAA2 PTH1R PTN PTPN21 PTX3 RBM24 RFTN2 RGN RHCG ROBO1 SFXN5 SH3BP5 SHOX SLC13A3 SLC20A2 SLC25A48 SLC29A3 SLC38A1 SLC4A10 SLC7A2 SMAD9 SOBP SOD2 SOX6 SPTLC3 SSBP3 STMN4 STOM STRBP STYK1 SVIL TEAD4 THNSL1 TIPARP TMC3 TMEM26 TNNI2 TNNT3 TRMT9B TSC22D1 TSPAN9 WNT7B ZFHX4
Column: Table7.XLSX-Sheet1-Unnamed_7
Caption: and 148 lncRNA-gene connections among 83 lncRNAs and 128 protein-coding genes (Figure 4, Table **S7**)  Click here for additional data file

Genes (1540): A1CF A4GALT AASDHPPT ABAT ABCA12 ABCB10 ABCB11 ABCC8 ABCC9 ABCG1 ABCG2 ABHD5 ABLIM1 ABLIM2 ABRA ABTB2 ACACB ACAD9 ACADL ACADS ACAN ACAT2 ACKR3 ACO2 ACOT13 ACOT8 ACOT9 ACOX2 ACSL1 ACSS2 ACTA1 ACTB ACTC1 ACTN2 ACVR1C ADAMTS17 ADAMTS18 ADAMTS2 ADAMTS20 ADAMTS3 ADCY2 ADGRF5 ADGRG2 ADGRL3 ADGRL4 ADH6 ADIPOQ ADPRHL1 ADRA1B ADRA1D ADRA2A ADSL ADSS1 ADSS2 AFAP1L1 AFG1L AGBL1 AGL AGMAT AGPAT2 AGTR2 AHSG AK1 AKAP1 AKAP6 AKAP7 AKR1A1 AKR1C1 ALB ALCAM ALDH1A2 ALDH4A1 ALDOC ALOX5 ALPK3 ALX1 AMER3 AMIGO2 AMPD3 AMY1A ANGPT4 ANGPTL1 ANGPTL2 ANGPTL5 ANKRD1 ANKRD22 ANKRD33B ANKRD44 ANO1 ANO6 ANXA11 ANXA6 APBA2 APBB1IP APCDD1 APLNR APOB AQP4 AR ARAP2 ARHGAP28 ARHGEF37 ARHGEF4 ARHGEF9 ARID5B ARL3 ARL4C ARL6IP5 ARMC9 ARMH4 ARPP21 AS3MT ASB12 ASB14 ASB15 ASB18 ASB2 ASB5 ASB9 ASPA ASPG ASS1 ASXL3 ATF3 ATN1 ATP10B ATP1B4 ATP5F1C ATP5MC3 ATP5MK ATP5PD ATP5PF ATP6V1G1 ATP9A AURKA AUTS2 AXIN2 B3GALT1 B3GNT5 B4GALNT3 B4GALNT4 B4GALT6 BAAT BAG2 BAG3 BAMBI BARD1 BASP1 BCAS1 BCHE BCKDHB BCL11A BCL6 BEND4 BHLHE40 BICD1 BID BIN1 BIRC5 BLOC1S5 BLVRA BMP2 BMP5 BMP7 BNC1 BNIP3 BOC BPGM BRINP1 BUB1 C10orf71 C17orf58 C1QTNF1 C1QTNF12 C6orf62 C7orf25 CA10 CA13 CA2 CA3 CA4 CACNA1C CACNA1G CACNA2D1 CACNA2D3 CAD CADPS CALB1 CALN1 CAMK1D CAMK2A CAMK2G CAMKK2 CAND2 CAP2 CAPN3 CAPN6 CAPRIN2 CAPZB CARD11 CARD19 CASKIN2 CASQ2 CASTOR1 CASZ1 CAV1 CAV2 CAV3 CAVIN3 CAVIN4 CBR4 CBX2 CCDC141 CCDC177 CCDC77 CCDC88A CCDC88C CCNB3 CCSER1 CD151 CD200 CD36 CD4 CD81 CD9 CD93 CDC42EP3 CDC42EP4 CDC7 CDCA3 CDCA7L CDCP1 CDH1 CDH11 CDH13 CDH2 CDH20 CDH3 CDH5 CDH6 CDH7 CDH8 CDK15 CDK5RAP2 CDK8 CDS1 CELSR1 CELSR3 CENPV CEP350 CETP CFAP20DC CFAP70 CHAF1B CHCHD10 CHCHD2 CHCHD3 CHODL CHRNB4 CHRND CHRNG CHST1 CHST11 CHST13 CHST14 CHTF8 CIAO3 CIDEA CIDEC CILP CIP2A CISD1 CITED2 CLASP2 CLCN1 CLCN4 CLDN1 CLDN19 CLEC19A CLEC3B CLIP4 CLOCK CLSTN2 CLTRN CLUH CMKLR2 CNDP1 CNTN3 CNTNAP5 COL11A1 COL12A1 COL15A1 COL17A1 COL24A1 COL25A1 COL28A1 COL3A1 COL4A1 COL4A2 COL4A5 COL4A6 COL6A1 COL6A2 COL6A3 COL7A1 COL9A1 COLEC11 COLQ COMT COPS7A COPS9 COQ2 COQ5 COQ6 COQ7 COQ8A COQ9 CORO6 COX17 COX4I1 COX6A1 COX6C COXFA4 CPA6 CPEB2 CPEB3 CPM CPN1 CPNE3 CPS1 CPT2 CPXM2 CPZ CRACDL CRAT CREG1 CREM CSGALNACT1 CSMD3 CSPG5 CSRP3 CTH CTHRC1 CTNNA2 CTNNA3 CTNNAL1 CTNND2 CUBN CUL4A CUTA CX3CR1 CXCL12 CXXC5 CYP24A1 CYP26B1 CYP27C1 CYP2D6 CYP51A1 DACT2 DAG1 DBN1 DBNDD2 DBT DCAF6 DCDC2 DCHS1 DCLK1 DCLRE1A DCUN1D2 DDO DDX11 DECR1 DENND6B DEPDC7 DEPTOR DES DGAT2 DHCR24 DHRS12 DHRS3 DHRS7B DHRS7C DHTKD1 DIO1 DIPK1A DIPK1C DKK2 DLD DLG2 DLG3 DLK1 DLX5 DMD DNA2 DNAAF4 DNAH17 DNAH3 DNAJA4 DNAJB11 DNAJB4 DNAJB9 DNAJC28 DNMT3B DOK5 DPP4 DPP6 DPT DPYD DPYSL3 DRC11 DSCC1 DSG2 DSP DTNA DUSP1 DUSP10 DUSP22 DUSP28 DUSP29 DUSP8 DVL3 DYNLL1 DYNLT3 DYRK1A DYRK2 E2F7 EBF3 ECHDC1 ECHS1 ECI1 EDA2R EDARADD EEF1D EEF2K EFCAB6 EFEMP1 EGF EGFL6 EGFL7 EGLN3 EGR1 EHHADH EIF4EBP1 ELAPOR2 ELAVL4 ELN EMC6 EMCN EME1 EMILIN3 EML4 EMX2 ENDOD1 ENPEP ENPP1 ENPP6 ENTPD1 ENTPD2 EPB41L3 EPCAM EPCIP EPHA4 EPHA7 EPHB2 EPHB3 EPHB6 EPHX2 EPS8 EPYC ERBB4 ERCC6L ESRRB ESRRG ETFA ETFDH ETNK1 ETNPPL ETV5 EXO1 EYA4 F13A1 F13B FAAH FABP4 FABP5 FABP7 FADS2 FAH FAHD1 FAM131B FAM47E-STBD1 FAM53A FAM81A FANCA FARP1 FAT2 FAT3 FAT4 FAXC FBLN1 FBLN5 FBXL22 FBXL7 FBXO40 FBXW4 FBXW7 FEN1 FER1L6 FERMT1 FGB FGF1 FGF13 FGFR1 FGFR2 FGFR3 FGL1 FGL2 FH FHDC1 FHIP1A FHL1 FHOD1 FHOD3 FIBIN FILIP1 FILIP1L FITM2 FKBP1A FKBP1B FKBP3 FLT1 FN3K FNIP2 FREM2 FRMD1 FRMPD3 FRMPD4 FSCN1 FSD2 FSTL4 FSTL5 FTCD FXR1 FYCO1 FZD3 G6PC2 GABRA1 GABRP GADL1 GALNT14 GALNT2 GALNT3 GALNT9 GANC GAP43 GAPDH GAS2 GAS2L3 GAS6 GASK1B GATA3 GATB GATM GBGT1 GCLC GCNA GDAP1 GDF10 GDPD4 GEM GFPT2 GFRA1 GHITM GINS2 GIPC2 GJA1 GJA5 GJB6 GJD2 GLDN GLI2 GLI3 GLIPR2 GLIS1 GLT1D1 GMPR GOT1 GPAM GPC6 GPD2 GPR157 GPR20 GPR27 GPR37 GPR39 GPRC5B GPSM1 GPT2 GREB1 GRHL1 GRHL2 GRIA3 GRIA4 GRID1 GRID2 GRIK1 GRIN2C GRIP1 GSAP GSTA3 GSTK1 GSTT1 GUCY1A1 GUCY2C GYG1 HACD1 HADHA HADHB HAO2 HBE1 HBG1 HBS1L HDAC9 HELLS HHATL HHIP HHLA2 HIBADH HIBCH HIC1 HIC2 HIPK3 HK1 HLF HNF1B HNF4G HNMT HOPX HOXD4 HPD HPGDS HPRT1 HS3ST1 HSD17B2 HSD3B2 HSPA4 HSPB1 HSPB7 HSPB8 HSPH1 HTRA1 HUNK ID2 IDH2 IDH3A IGFBP7 IGSF11 IL16 IL17RA IL17RD IL1RAPL2 IMMT IMPA2 INSC INSIG1 IPO13 IQCH IQCJ-SCHIP1 IQUB IRF2 IRX1 IRX6 ITFG2 ITGA8 ITGB1BP2 ITGBL1 ITIH5 ITM2A ITSN2 JAKMIP1 JAKMIP2 JCAD JDP2 JPH1 JPH2 JUN KALRN KAT2B KAT6B KBTBD12 KBTBD3 KCNF1 KCNH2 KCNIP1 KCNJ11 KCNK1 KCNK2 KCNK5 KCNS2 KERA KIAA0040 KIAA0513 KIAA1549L KIF1A KIF21A KIF26A KIF26B KIF2C KIF4A KIT KL KLF13 KLF15 KLF6 KLHDC3 KLHL14 KLHL21 KLHL23 KLHL24 KLHL25 KLHL29 KLHL30 KLHL31 KLHL34 KLHL40 KNL1 KPNA2 KREMEN1 KSR1 KY KYNU LAMA2 LAMA4 LAMB2 LAMC1 LAMC3 LARGE2 LARP4B LBH LDB1 LDB3 LDHA LDLRAD1 LECT2 LGALS2 LGALS3 LGALSL LGI2 LIMS2 LIN28B LINGO1 LLGL1 LMCD1 LMO7 LMOD2 LMOD3 LMX1B LNPK LONRF2 LOXL2 LRIG3 LRMDA LRP11 LRP1B LRP2 LRP3 LRP8 LRRC14B LRRC39 LRRC7 LRRC75A LRRC75B LRRC8B LRRC8D LRRFIP1 LRRK1 LRRTM3 LRTM2 LSM14B LSS LTBP1 LTBP2 LTK LY86 LYG2 LYPD6B LYRM2 MACROH2A2 MAFA MAK MAOB MAP1LC3C MAP2 MAP3K7CL MAP3K8 MAP7 MAP7D2 MAPDA MAPK8IP1 MAPKAPK3 MAPKBP1 MAS1 MAT1A MATN2 MATN4 MAVS MBNL1 MBNL2 MBP MCEE MCF2 MCM2 MCM3 MCM5 MCOLN2 MCRIP2 MCU MDGA1 MDH1 MDH2 MDK ME3 MEF2A MEIS1 MELTF MFAP2 MFAP5 MFHAS1 MGAT3 MGLL MGP MICAL2 MICALL1 MICOS10 MICU2 MID1 MIEF2 MINDY4 MKNK1 MKX MLF1 MLXIP MMD2 MME MMP27 MMRN2 MMUT MND1 MOCOS MORN3 MOXD1 MPC1 MRPL15 MRPL18 MRPL2 MRPL40 MRS2 MSANTD1 MSANTD3 MSLN MSRB3 MSTN MT-CO1 MT-CO3 MT-ND2 MT-ND6 MTHFD2 MTMR3 MTMR7 MTUS1 MUC13 MUC4 MUSTN1 MXD4 MYB MYBPC1 MYCT1 MYF5 MYF6 MYH11 MYH14 MYH7B MYL1 MYL2 MYL3 MYLK2 MYLK3 MYO16 MYO18B MYO1C MYO3A MYO5A MYO6 MYO7A MYO9A MYOCD MYOM1 MYOM2 MYOZ1 MYOZ2 MYPN MYRF NAALAD2 NAALADL2 NACAD NASP NBL1 NCAPH NCEH1 NCS1 NDNF NDST4 NDUFA1 NDUFA12 NDUFA5 NDUFA8 NDUFA9 NDUFAB1 NDUFB10 NDUFB3 NDUFB4 NDUFB5 NDUFB6 NDUFB8 NDUFB9 NDUFC2 NDUFS1 NDUFS3 NDUFS6 NDUFS8 NDUFV1 NDUFV2 NDUFV3 NECAB3 NEFL NEFM NEGR1 NELL1 NELL2 NEU2 NEXMIF NEXN NFU1 NHERF1 NHSL1 NID1 NIN NIPAL4 NIPSNAP2 NKAIN3 NLGN1 NLRC5 NMBR NOD1 NOS1 NOTCH1 NPHS2 NPM3 NPNT NPTX2 NQO1 NR3C2 NR4A3 NRAP NRBP2 NRSN1 NSDHL NSG1 NT5C2 NT5DC3 NT5E NTF3 NTNG1 NUB1 NUDT1 NWD2 OBSCN OBSL1 OCIAD1 OGDHL OIT3 OLFML2A OSBP2 OSBPL3 OSR1 OSR2 OSTN OTUD1 OTUD7A OXNAD1 P2RX5 P4HA2 PACS1 PACS2 PACSIN3 PAK1 PANX2 PAPLN PAPPA PAPPA2 PARD6G PARVG PATJ PAWR PBK PBLD PCBD1 PCCB PCDH10 PCDH15 PCDH17 PCDH7 PCNX2 PCOLCE2 PCP4 PCYT1A PDCD6IP PDE1A PDE4B PDE6H PDE7B PDE8A PDGFRL PDHA1 PDHB PDK3 PDK4 PDLIM3 PDZRN4 PECAM1 PERM1 PERP PFDN1 PFKL PGAM1 PGBD5 PGM1 PHEX PHKA1 PHKA2 PHKB PHKG1 PHTF2 PHYH PHYHD1 PHYHIPL PIF1 PITX1 PIWIL1 PKD2L2 PKHD1 PKIA PKM PLA1A PLA2G4A PLAAT1 PLAU PLCB1 PLCD4 PLCG1 PLCL1 PLCL2 PLCXD1 PLEKHF1 PLEKHH1 PLIN1 PLK1 PLN PLP1 PLPP4 PLPP7 PLTP PMP22 PNOC PNPLA2 POC1B PODN PODXL POGLUT1 POLE POLG2 POPDC1 POPDC2 POPDC3 PPARA PPARGC1A PPARGC1B PPDPF PPDPFL PPFIA2 PPFIBP2 PPL PPM1A PPM1B PPM1H PPM1L PPP1R14C PPP1R1C PPP1R36 PPP1R3A PPP1R3C PPP2R2B PPP2R2C PPP2R5A PPP3R1 PPP4R4 PPRC1 PRICKLE1 PRICKLE2 PRKAA2 PRKAB2 PRKAR2B PRKCB PRKCH PRKG1 PRKN PROKR2 PRRX1 PRRX2 PRSS12 PSCA PSD2 PSPH PTCH2 PTGDS PTGES2 PTGFR PTH1R PTK7 PTN PTP4A3 PTPN21 PTPN9 PTPRB PTPRE PTPRF PTPRK PTPRM PTPRO PTPRT PTX3 PUDP PWWP2B PXYLP1 PYGB RAB11FIP4 RAD51 RALY RANBP1 RANGAP1 RAP1GAP RAPGEF5 RAPSN RARB RASL12 RASSF2 RASSF6 RBBP8 RBM20 RBM24 RBM38 RBM47 RBP7 RCC2 RCSD1 RDH10 REEP1 RELT RERG RETREG1 RFTN1 RFTN2 RGCC RGN RGS12 RGS2 RGS4 RGS5 RHCG RHOBTB1 RHOBTB2 RHOV RHPN1 RHPN2 RIDA RIMBP2 RIMS1 RIMS2 RIPOR2 RMDN1 RNASEL RNF11 RNF217 ROBO1 ROR1 RPA1 RPL3L RPS6KA3 RRAD RRAGD RRM2 RSPO2 RTN4 RTN4R RUNX2 RYBP RYR2 RYR3 SACK1B SACK1H SALL1 SAMD11 SAP30L SARDH SARM1 SATB2 SCARF1 SCARF2 SCEL SCIN SCML4 SCN5A SCRN1 SCRN3 SDHA SDR42E2 SEMA3A SEMA3B SEMA3C SEMA3E SEMA6D SEMA7A SERPINA1 SERPINB2 SERPINF1 SETD3 SFMBT2 SFRP1 SFRP2 SFRP4 SFT2D2 SFXN2 SFXN5 SGCB SGCD SGCG SGK2 SH2B2 SH3BGR SH3BGRL SH3BP4 SH3BP5 SH3PXD2B SHANK2 SHF SHISAL1 SHOX SHROOM2 SIAH1 SIGIRR SIK1 SIM1 SIPA1L2 SKA3 SLC12A1 SLC13A3 SLC13A5 SLC16A2 SLC16A3 SLC19A2 SLC1A4 SLC20A1 SLC20A2 SLC22A16 SLC25A1 SLC25A15 SLC25A4 SLC25A48 SLC29A1 SLC29A3 SLC2A12 SLC34A1 SLC35D3 SLC35F2 SLC37A1 SLC38A1 SLC38A3 SLC43A2 SLC4A10 SLC4A11 SLC4A7 SLC5A12 SLC6A15 SLC6A19 SLC6A6 SLC75A1 SLC7A11 SLC7A2 SLC8A1 SLC9A2 SLIT2 SLIT3 SLITRK4 SLITRK6 SLMAP SMAD3 SMAD6 SMAD9 SMARCA5 SMARCC1 SMARCD3 SMOC1 SMPX SMTNL2 SMYD1 SNAP29 SNCA SNED1 SNRNP48 SNTA1 SOBP SOD2 SORCS3 SOX10 SOX5 SOX6 SPARC SPART SPATA7 SPECC1 SPEG SPHKAP SPOCK1 SPOCK3 SPON1 SPON2 SPTB SPTLC3 SQLE SRD5A2 SREBF2 SRL SSBP3 SSPN SSTR2 SSX2IP ST3GAL1 ST3GAL6 ST6GAL1 ST6GAL2 ST6GALNAC4 ST6GALNAC6 ST8SIA1 STAB2 STARD5 STC2 STEAP3 STK17A STMN4 STOM STRA6 STRBP STRIP2 STRN STYK1 SUCLA2 SUCLG1 SULF2 SUN1 SUPT3H SUSD5 SV2B SVIL SYNE2 SYNE3 SYNJ2 SYNM SYNPO2 SYNPO2L SYNPR SYT1 SYT14 SYT16 TAGAP TAGLN3 TBC1D4 TBC1D8 TBX2 TBX20 TBX4 TCF21 TCF7L2 TCIM TEAD4 TECRL TEF TEKT1 TENM1 TENT5C TERB1 TERF1 TES TET3 TEX2 TFAP2B TFAP2C TFEC TFRC TG TGM2 THBS1 THBS2 THNSL1 THSD7A TIAM1 TIGAR TIMM21 TIPARP TKT TLCD2 TLL1 TLL2 TM6SF1 TMC3 TMEM108 TMEM117 TMEM121 TMEM132C TMEM132D TMEM164 TMEM182 TMEM200C TMEM255A TMEM26 TMEM52 TMOD2 TMTC4 TNC TNNC1 TNNC2 TNNI2 TNNT3 TOB1 TOGARAM2 TOM1 TOMM70 TP73 TPI1 TPM1 TPPP TRAIP TRDN TRHDE TRIM55 TRIM66 TRIP13 TRMT10A TRMT13 TRMT9B TRPC6 TRPS1 TSC22D1 TSC22D3 TSKU TSPAN15 TSPAN18 TSPAN9 TTC39A TTK TTR TXLNB TXN2 TXNRD1 TYW3 UBE2B UBE2D1 UBE2G1 UBXN2A UGGT2 UGT8 UMPS UNC45B UNC79 UNC93A UPB1 UPK1B UPK3A UQCR10 UQCRC1 UQCRC2 UQCRH USH1C USP13 USP25 USP45 VASH1 VAV2 VDAC1 VDAC2 VEGFA VGLL1 VIT VRK1 VRK3 VWA1 VWA2 VWA3A VWA8 VWF WASF1 WDHD1 WFIKKN1 WFIKKN2 WFS1 WHAMM WIF1 WLS WNT11 WNT5A WNT7B WT1 WWP1 XDH XIRP1 XPNPEP2 XYLB YAP1 YBX3 YDJC YIPF7 YPEL1 ZBTB20 ZC2HC1A ZC3H12C ZFHX4 ZFPM2 ZNF106 ZNF385B ZNF395 ZNF503
Column: Table4.XLSX-exp_significant_mRNA_E11_vs_E16-Table_S4_Differential_expression_analysis_of_mRNAs_in_E11_chicken_compared_with_E16_chicken
Caption: uniquely expressed in one of the two samples in the E11 vs. E16 (Table **S4**)  Click here for additional data file

Genes (1073): AASS ABCB6 ABCC1 ABCC4 ABCC5 ABCD2 ABHD2 ABHD5 ABHD6 ABR ABRA ABTB3 ACACB ACAD9 ACADL ACADS ACO2 ACOT11 ACOT13 ACSL1 ACSL4 ACTR8 ACYP2 ADA ADAM19 ADAM22 ADAMTS1 ADAMTS13 ADAMTS17 ADAMTSL2 ADGRB1 ADGRF5 ADGRG1 ADHFE1 ADIPOQ ADIPOR2 ADM ADPRH ADSS1 AFAP1 AFAP1L1 AFF3 AFG1L AGBL1 AGL AGPAT2 AGRN AHCY AHSG AIFM1 AIMP2 AKAP12 AKR1C1 ALB ALCAM ALDH1A3 ALDH4A1 ALDH5A1 ALDOC ALOX5 ALPK3 AMER3 AMPD3 AMY1A ANGPTL5 ANKH ANKRD1 ANKRD2 ANKRD50 ANKRD9 ANLN AOX1 APBA2 APOLD1 APOO ARHGAP11A ARHGAP19 ARHGAP22 ARHGAP25 ARHGAP40 ARNT2 ASB11 ASB15 ASB18 ASB4 ASNS ASPM ASXL3 ATAD1 ATAD5 ATF3 ATIC ATOSA ATP10A ATP1B1 ATP5F1C ATP5MC3 ATP5MK ATP5PD ATP5PF ATP6V0C ATP6V1E1 ATPAF1 AURKA B3GNT9 B4GALNT4 B4GALT6 BACH1 BASP1 BBOX1 BCAR3 BCAS1 BCHE BCKDHB BCL2 BCL6 BCO1 BDH1 BEAN1 BEGAIN BEST3 BHLHE40 BIRC5 BMP4 BMP5 BNIP3 BOC BORA BTBD1 BTG1 BUB1 BUB1B C11orf24 C17orf58 C1S C1orf198 C5 C7orf25 CA10 CA3 CA4 CACNA1H CACNA2D3 CAD CADPS CALCR CAND2 CARD19 CASS4 CAV3 CBFB CCDC141 CCDC198 CCDC88A CCN1 CCN2 CCNA2 CCNB2 CCNB3 CCNF CCPG1 CD109 CD36 CD44 CD82 CDC20 CDC42EP3 CDC45 CDCA2 CDCA7 CDCA7L CDH11 CDH2 CDH7 CDK1 CEBPB CELF2 CELSR1 CENPE CENPF CENPI CENPL CENPT CENPW CEP135 CEP55 CEP95 CFAP100 CHAC1 CHAD CHAF1B CHCHD10 CHCHD2 CHCHD3 CHDH CHKA CHLSN CHP1 CHSY1 CIDEA CIP2A CISD1 CISH CIT CKAP2 CKAP4 CLASP2 CLCN1 CLEC19A CLIP1 CLIP4 CLK4 CLMN CLOCK CLPX CLSTN2 CLUH CLYBL CMSS1 CMTM3 CNKSR2 CNMD CNR1 COL20A1 COL21A1 COL22A1 COL23A1 COL24A1 COL4A5 COL4A6 COL9A3 COQ10B COQ5 COQ7 COQ8A COQ9 CORO2B COTL1 COX10 COX19 COX4I1 COX5A COX6A1 COX6C COX7A2L COXFA4 CPAP CPE CPEB3 CPM CPNE2 CPS1 CPZ CRAT CRB1 CREG1 CREM CRHR2 CRISPLD1 CRISPLD2 CRTAP CSF1R CSRP2 CTDSP1 CUL4A CX3CL1 CYFIP2 CYP27C1 CYP7B1 DAP DAPK2 DBI DBN1 DBNDD2 DCLK1 DCLK3 DCTD DCUN1D2 DCX DDAH1 DDX5 DECR1 DENND4A DEPDC1 DGAT2 DHRS7B DHRS7C DIAPH3 DIPK1C DKK3 DLD DLGAP2 DLGAP5 DLST DNAH10 DNAH7 DNAJA4 DNAJB9 DNAJC11 DNAJC15 DNASE1L3 DNM3 DPP6 DPY19L3 DSCC1 DSP DUSP1 DUSP19 DUSP29 DUSP8 DUT DYNLL2 DYNLT3 E2F7 E2F8 ECI1 ECI2 ECT2 EGFL6 EGLN1 EGLN3 EIF1B EIF4EBP1 ELN EMC3 EMCN EMILIN3 ENOX1 ENPP4 ENPP6 ENTPD2 ENTPD5 EPAS1 EPDR1 EPHA3 EPHB1 EPHX2 ERCC6L ERI2 ESRRB ESRRG ESYT2 ETFA ETFDH ETS2 EXO1 EYA2 FABP5 FABP7 FAM107B FAM110B FAM13B FAM162A FAM185A FAM81A FANCI FAP FASTKD4 FAT4 FBXL2 FBXO30 FBXO32 FBXO39 FBXO40 FGD3 FGFR2 FGFR3 FGFR4 FGL2 FH FHL2 FILIP1L FITM2 FLVCR1 FMN2 FN3K FOS FOSL2 FOXM1 FOXO1 FREM2 FRMD4B FSBP FSCN1 FSTL5 FUNDC2 FYCO1 FZD3 GABARAPL1 GABRA1 GABRP GAD2 GALNT16 GAS2L3 GATM GBE1 GCNA GFM1 GFPT1 GFPT2 GGT7 GJD4 GK5 GLMN GLRX5 GLUL GNMT GOT1 GOT2 GPAM GPD1L GPD2 GPI GPR146 GPR20 GPR27 GPX7 GRB10 GRHL1 GRIK1 GRM7 GRPEL2 GSDME GTSE1 HADHA HADHB HBE1 HCCS HDHD5 HECTD2 HECW1 HELLS HERC2 HES1 HIBCH HIGD1A HIPK2 HIVEP2 HJURP HMGB2 HMOX2 HNMT HOMER2 HPD HPGD HS3ST1 HSCB HSP90AA1 HSPA4 HSPA9 HSPB7 IDH3A IFFO1 IFIH1 IFRD1 IFT81 IGF1 IGSF11 IL15 IL17RD IL18R1 IL34 IMMT INCENP IP6K2 IQUB ISM2 ITGA4 ITGB3BP JPH1 JUN KATNA1 KAZALD1 KBTBD12 KBTBD3 KCNE3 KCNH7 KCNIP1 KCNJ2 KCNK2 KDM7A KERA KIAA0408 KIF11 KIF15 KIF18A KIF20A KIF21A KIF23 KIF4A KLF13 KLF15 KLF3 KLHL22 KLHL24 KLHL25 KLHL34 KLHL38 KLHL4 KMT5A KNL1 KNTC1 KPNA2 KYAT1 LACTB2 LAMB4 LBH LCT LDHA LDHB LECT2 LETM1 LGALS1 LGALS4 LGI1 LGR4 LGR5 LMCD1 LMOD2 LONRF2 LPCAT3 LRFN5 LRRC17 LRRC30 LRRC3B LRRC8A LRTM2 LTBP2 LUM LYPLA1 LZTS1 MACROH2A2 MAD2L1 MAD2L1BP MAK MAN2B2 MAOA MAP1A MAP2K3 MAP3K15 MAP3K4 MAPK6 MAPKAPK3 MAT1A MB MB21D2 MBNL2 MC1R MCF2L MCM2 MCM3 MCM4 MCM5 MCUB MDH1 MDH2 MDK ME3 MFN1 MGLL MGP MICU3 MIGA2 MIPEP MIS18BP1 MITF MKI67 MKKS MKNK1 MLF1 MMP13 MMP16 MMP23B MMP28 MND1 MOCS1 MORN3 MPC1 MPC2 MPEG1 MPP1 MPPED1 MRPL15 MRPL2 MRPS26 MRPS31 MSTN MT-ND1 MT-ND2 MT-ND6 MTURN MTUS2 MUSTN1 MYBL2 MYC MYCN MYH14 MYL3 MYLIP MYLK2 MYLK3 MYLK4 MYMK MYO10 MYO9A MYOC MYOF NAA20 NAMPT NASP NAV3 NBEAL1 NBL1 NCAPG NCAPG2 NCAPH NCAPH2 NCEH1 NDC80 NDUFA1 NDUFA10 NDUFA12 NDUFA5 NDUFA8 NDUFA9 NDUFAB1 NDUFB1 NDUFB10 NDUFB3 NDUFB4 NDUFB5 NDUFB6 NDUFB8 NDUFB9 NDUFC2 NDUFS1 NDUFS3 NDUFS6 NDUFS8 NDUFV1 NDUFV2 NDUFV3 NECTIN3 NEIL3 NFKBIA NFKBIZ NIBAN1 NIPAL4 NOC4L NPAS2 NPTX2 NR4A2 NR4A3 NR5A2 NRCAM NT5C3A NT5DC3 NT5E NTN3 NTN4 NUAK1 NUF2 NUP43 NUSAP1 NYAP2 OGDH OLFM1 OLFML1 OPTN ORAI1 ORC1 ORC4 OSBP2 OSBPL1A OSBPL6 OSGIN1 OTUD1 P2RY2 P3H3 PACSIN3 PALMD PAM16 PANK1 PANX2 PAPLN PARVB PARVG PATZ1 PCDH15 PCMTD1 PCNA PCNX2 PCOLCE2 PCYOX1 PCYT2 PDE4B PDHA1 PDHB PDHX PDIA5 PDK1 PDK3 PDK4 PDLIM3 PDLIM5 PDLIM7 PDP1 PDPR PDSS1 PENK PER2 PER3 PERM1 PFKFB4 PGK1 PGM1 PGM3 PHGDH PHKA1 PHKA2 PHKG1 PHYH PI15 PIEZO2 PIK3C2G PIKFYVE PIM3 PINK1 PITX2 PKD2L2 PKDCC PKM PKP2 PLA2G15 PLA2G4A PLAAT1 PLAGL1 PLB1 PLCB1 PLCL2 PLCXD1 PLEKHH1 PLK1 PLK4 PLN PLOD1 PLPBP PM20D2 PMS2 PNOC PNPLA2 POC1B POLG2 POLN POLQ POLR2F POLR2K POLR3F PPARA PPDPF PPDPFL PPFIBP2 PPIA PPIF PPP1CB PPP1R1C PPP1R2 PPP1R36 PPP1R3B PPP1R3C PPP2R2C PPTC7 PRC1 PRCP PRDM5 PRELID3A PRIM2 PRIMPOL PRKACB PRKCQ PRPS2 PSCA PSMD1 PSMD14 PTGDS PTGFRN PTH1R PTPRB PTPRF PTPRT PTTG1 PTX3 PXDNL PYGB QRSL1 RAB31 RAB40B RAD18 RAD51 RALGPS2 RAMP1 RANBP9 RAP1GAP RAP1GAP2 RAP2B RAPGEF5 RARRES1 RASD1 RASGEF1B RASSF6 RBL1 RBM38 RCAN2 REEP1 RELN RERG RFC3 RFTN2 RGS4 RGS5 RGS9 RHOT1 RHPN1 RIF1 RILPL1 RIMBP2 RIMKLB RIPOR3 RNASET2 RNF103 RNF122 RNF144B RNF150 RNF207 RNF217 ROCK2 ROGDI RPAP2 RPL22L1 RPL3L RRM2 RTEL1 RTKN2 RUBCNL S1PR1 SACK1D SALL1 SAMSN1 SAP30L SAR1B SARDH SCARA5 SCG3 SCIN SCN3A SCN5A SCPEP1 SCUBE1 SCUBE2 SDHA SDK2 SDR42E2 SEC14L5 SEC24D SELENOO SELENOT SEMA5A SEPHS1 SESN1 SESN3 SETD3 SETD4 SFRP2 SGK1 SGO1 SH3D19 SH3GL3 SH3PXD2A SHCBP1 SHISA2 SHROOM3 SIK1 SIM2 SIPA1L2 SKA3 SLBP SLC12A5 SLC15A2 SLC16A3 SLC16A7 SLC19A2 SLC22A16 SLC22A3 SLC25A15 SLC25A25 SLC25A3 SLC25A30 SLC25A33 SLC25A4 SLC25A48 SLC26A5 SLC29A1 SLC35F1 SLC35F4 SLC35G1 SLC38A2 SLC38A4 SLC39A6 SLC41A3 SLC43A2 SLC4A11 SLC4A7 SLC60A2 SLC6A4 SLC9A9 SLCO2B1 SMARCAL1 SMC4 SMDT1 SMOX SMPD1 SMPD3 SMPX SNAP29 SNX10 SOD2 SORBS2 SOX8 SPC25 SPDL1 SPOCK3 SPON1 SPON2 SQSTM1 SSRP1 ST3GAL6 ST6GAL1 ST6GALNAC3 ST7 ST8SIA2 ST8SIA6 STC2 STEAP3 STIL STK10 STN1 STON2 STRIP2 STXBP4 STXBP5L STYK1 SUCLA2 SUCLG1 SYNGR3 SYNJ2 SYNM SYNPO2L TACC3 TAGAP TCAIM TCIM TCN2 TCP11L2 TDP1 TDRD12 TECR TEF TENM2 TET2 TFB2M TFCP2L1 TFRC TG TGFB3 THBS1 THBS2 THNSL1 TICRR TIGAR TINAG TIPE3 TK1 TKT TLL1 TLL2 TM6SF1 TMCC3 TMEM108 TMEM120A TMEM132B TMEM169 TMEM182 TMEM200A TMEM229B TMEM45A TMEM52 TMEM59 TMPO TNFRSF11A TNFRSF19 TNFRSF21 TOB1 TOB2 TOM1 TOMM20 TOX TPD52L1 TPPP3 TPX2 TRAIP TRAK1 TRDN TRIB1 TRIM2 TRIP13 TRMT10A TSC22D3 TSPAN13 TTK TTLL7 TTPA TTYH2 TTYH3 TUBAL3 TUBB1 TUBB2B TUBB6 TXN2 TXNDC16 TXNRD3 TYMS UACA UAP1L1 UBE2B UBE2C UBE2D1 UBXN2A UCKL1 UGP2 UHMK1 ULK1 ULK2 UQCR10 UQCRC1 UQCRC2 UQCRH USP13 UTS2R VAPB VASH2 VDAC1 VDAC2 VIPR2 VOPP1 VSTM4 VWA3A VWA8 VWF WDHD1 WFS1 WIPF1 WNT5A WWP1 YIPF7 ZBTB20 ZC2HC1A ZFAND6 ZNF385B ZNF385D ZNF395 ZNF706 ZRANB3 ZWILCH
Column: Table6.XLSX-exp_significant_mRNA_E16_vs_P1-Table_S6_Differential_expression_analysis_of_mRNAs_in_E16_chicken_compared_with_D1_chicken
Caption: vs. E16 (Table S4), E11 vs. D1 (Table S5), and E16 vs. D1 (Table **S6**)  Click here for additional data file

Genes (25): ACSL1 BACH1 CD82 CNR1 COQ7 COTL1 DKK3 ENPP6 FREM2 IL15 IL18R1 KCNIP1 LRRC3B NDUFA8 NDUFS3 PACSIN3 PDK1 PRIMPOL PTTG1 RNF150 SLC38A2 SLC38A4 SLC4A7 THNSL1 TPD52L1
Column: Table9.XLSX-Sheet1-Unnamed_7
Caption: and 28 lncRNA-gene connections among 21 lncRNAs and 25 protein-coding genes (Figure 6, Table **S9**)  Click here for additional data file

Genes (197): ACSL1 ADAMTS18 ADRA1B AKAP7 AMIGO2 AMY2A ANGPTL2 ANKRD44 ANO6 AQP4 ARL3 ARNT2 ASAH1 ASB12 ATAD5 ATP5MC3 ATP6V1D ATXN7L1 BACH1 BDH1 BEND5 CASK CASP3 CCN1 CDADC1 CDC45 CDCA7L CDH4 CENPO CENPU CHUK CNDP1 COL17A1 COL24A1 COMT COQ7 CSGALNACT1 CSRNP3 CSRP2 CUTA DCLK1 DKK3 DLG5 DMD DNAJC18 DOK7 DPYSL3 DUSP8 ECHS1 EIF4EBP1 EPCAM EPHA4 EPHB6 EPHX2 ESRRG ETF1 FAHD1 FAM171B FANCI FGF13 FGFR1 FGL1 FHDC1 G6PC2 GABARAPL1 GALNT3 GJD4 GPM6B GRIN2A GSN GSTO1 HADHA HDAC2 HOXD3 HOXD8 IGF2BP3 IL15 IRF2 JAKMIP2 JCAD KIF26A LAMA4 LBR LHX6 LMO4 LMX1B LNPK LRRFIP2 MAP4K4 MAT1A MBL2 MELTF METAP1D MOB4 MRPL40 MRTFB MSH2 MSH6 MTG1 MTMR7 MTUS1 MTX2 MYL3 NAALADL2 NAV3 NBEAL1 NCOA1 NDUFA8 NEGR1 NELL2 NFE2L2 NLGN1 NSDHL OSBP2 PAIP2 PARN PARP1 PAX3 PBK PDGFD PDGFRL PDK1 PDSS2 PECAM1 PENK PLCL1 PLEK2 PLIN1 PLPBP PLPP5 PMPCA POP1 PPARGC1A PPP1R2 PRIMPOL PRPS2 PTH1R PTN PTTG1 QRSL1 RAB10 RAB11FIP4 RAPGEF5 RCAN1 RGS12 RHOT1 RNF150 ROBO1 SCLT1 SCN3A SCPEP1 SFR1 SH3PXD2A SIL1 SLC20A2 SLC25A48 SLC35F4 SLC38A1 SLC38A2 SLC38A4 SLC4A7 SLC7A2 SOBP SPC25 SPRYD7 STK39 STN1 STOM STRBP STYK1 SUZ12 SVIL TAF4B TBC1D9 TEX2 TMEM200A TMEM26 TNNI2 TNNT3 TOGARAM2 TPT1 TRMT9B TSC22D1 TSPAN18 TXLNB UBAC1 UFD1 UQCR10 USP15 VPS37A VRK1 XYLT1 YIPF5 YPEL1 ZFAND6 ZFHX4 ZRANB1
Column: Table8.XLSX-Sheet1-Unnamed_7
Caption: and 242 lncRNA-gene connections among 102 lncRNAs and 203 protein-coding genes (Figure 5, Table **S8**)  Click here for additional data file

Paper: PMC5220077
